Paper: PMC11386344
Gene lists read by software from the paper's tables and supplementary files (Rummagene). Names were converted to human gene symbols, whatever the organism studied; row order is not kept.

Column: IID3-12-e1331.nxml-Table_1-Gene_symbol
Genes (27): AGK, ALDH1A1, BCL2L1, C5orf22, CAP1, CCM2, CDIN1, CDK2, CDYL, CLCN3, COPS8, DAPK3, EXT1, FAM135B, GALM, ITGB1BP1, LDLR, LMNA, NFKBIA, NHEJ1, PUF60, RAMP1, RTN4RL1, S1PR1, SEPHS1, SLC25A37, ZCCHC14

Column: IID3-12-e1331-s004.xlsx-sheet1-RefGene_Name
Genes (257): ABCC1, ADAMTS20, ADPGK, ADSS2, AGK, AHR, ALDH1A1, AMBRA1, ANAPC13, AP2M1, ARFRP1, ARHGAP29, ARID4B, ARNT, ATAD5, ATM, ATP1A1, ATP6V0C, AXIN1, B3GALT5, BABAM2, BBC3, BBX, BCL2L1, BCL3, BMPR1A, BMPR2, BRCA1, BRD4, BRD9, C5orf22, CAP1, CAPZA1, CAPZB, CBFB, CCDC15, CCM2, CCS, CDCA2, CDH3, CDIN1, CDK2, CDYL, CEMIP2, CKS2, CLASP2, CLCN3, CLDN9, COG5, COPS8, COPZ1, CORO1C, CPEB4, CRAMP1, CRYBA2, CSNK1A1, CSNK2A2, CTNNBL1, CYB5R4, CYP3A43, DAPK3, DAZAP1, DDI2, DDX5, DHX9, DNM2, DOT1L, DPH1, DPY19L2, DSCC1, DTYMK, DYRK1A, EIF3K, EIPR1, ELAVL1, ENO1, EREG, ESR1, ETS1, EXT1, EXTL3, F2R, FAAP20, FAM135B, FAM180A, FANCA, FANCC, FANCE, FANCG, FBXO44, FBXW7, FIGNL1, FKBPL, FLT4, FNDC3B, FOXN3, FOXP1, FRYL, FUT1, FZR1, GALM, GATA6, GATAD2A, GET1, GET3, GIGYF2, GNA12, GNA13, H1-5, HAPSTR1, HDAC7, HNRNPU, HSF1, HSP90AB1, HSPA4, HSPB3, ICE2, IRF2, IRX6, ITGB1BP1, KCTD10, KCTD8, KEAP1, KLF6, KPNA2, KRT74, KRTAP10-3, LCT, LDLR, LIG1, LIME1, LMNA, LRRK2, MAD2L2, MAEA, MAP4K4, MARK2, MCM8, MCPH1, MDC1, MED1, MED16, MFSD2B, MIB1, MLH1, MOCS3, MTA2, MTMR12, MYH2, MYL5, NAA25, NAP1L4, NFKBIA, NFRKB, NHEJ1, NPC1, NPEPPS, NPLOC4, NSD1, NUB1, PARP1, PAWR, PBRM1, PHF10, PHF12, PIAS1, PIH1D1, PIP5K1A, PPIE, PPP1CC, PPP1R3A, PPP1R8, PRDX1, PRTN3, PSTK, PTBP1, PTEN, PTPN14, PUF60, RAD50, RAD51C, RAD54L2, RALGAPB, RAMP1, RBM38, RCL1, REV1, RFC3, RFWD3, RNASEH2A, RNF25, RTEL1, RTN4RL1, S1PR1, SACS, SCAI, SCN11A, SDC4, SEPHS1, SERF2, SETDB1, SFRP5, SGO1, SHLD1, SKA2, SLC12A9, SLC25A37, SLC39A10, SLC6A5, SLC7A6OS, SNRPA, SOX9, SPAG9, SPOP, SPTLC2, SULT1E1, SUPT3H, SUPT7L, SYCE1, SYNE1, SYNGR2, TADA1, TAF3, TBC1D20, TGFBR2, THUMPD2, TMEM233, TMPRSS13, TMPRSS9, TMX1, TOP1, TP53BP1, TRA2B, TRAF2, TRIM33, TRIM37, TSC2, UBE2H, UBE2M, UBR4, USP14, USP7, UTP4, VAC14, VARS2, WHR1, WIPI2, XPR1, XRCC4, YPEL5, ZC3H7A, ZCCHC14, ZFAT, ZNF385D, ZNF766, ZNF827, ZNHIT1
